Paper: PMC10734407
Gene lists read by software from the paper's tables and supplementary files (Rummagene). Names were converted to human gene symbols, whatever the organism studied; row order is not kept.

Column: peerj-11-16569-s003.xls-Figure5A-1_B-3-Unnamed_8
Caption: Raw data for PCR  Click here for additional data file
Genes (6): ALPL, CP, RSPO1, RSPO2, RSPO3, RSPO4

Column: peerj-11-16569-s003.xls-Figure5C-D1-Unnamed_1; peerj-11-16569-s003.xls-Figure5C-D1-Unnamed_6; peerj-11-16569-s003.xls-Figure5C-D2-Unnamed_1; peerj-11-16569-s003.xls-Figure5C-D2-Unnamed_6
Caption: Raw data for PCR  Click here for additional data file
Genes (8): ACAN, AGT, ALPL, CP, GPX3, MAB21L1, PIK3C2G, RSPO1

Column: peerj-11-16569-s001.docx-1-Genes
Caption: to August 2022. The demographics of the patients are presented in Table 1 and **Fig. S1**  Supplementary figures and tables  Click here for additional data file
Genes (16): ACAN, AGT, ALPL, BPIFB4, CLVS2, CP, GPX3, KCNK10, MAB21L1, OLFM4, PIK3C2G, POU3F3, RSPO1, SERPINA3, SIGLEC14, TPO

Column: peerj-11-16569-s001.docx-2-Gene_Name
Caption: to August 2022. The demographics of the patients are presented in Table 1 and **Fig. S1**  Supplementary figures and tables  Click here for additional data file
Genes (122): ACAN, ACE2, ADAMTS18, ADAMTS9, ADCYAP1, ADRA2A, AGT, ALPL, ALX1, ARAP2, BAIAP2, BAIAP3, BCL2A1, BMF, C4A, CCL4, CD177, CDH11, CDH4, CDON, COCH, COL4A6, COL6A6, COL9A3, COMP, CP, CPXM1, CR1, CXCL8, CXCR4, CYP19A1, DUSP2, EDN3, EDNRB, EIF3CL, ELL2, F13A1, FAP, FCGR1A, FGF1, FOSB, FOXD1, FPR1, GATA6, GFRA1, GP1BB, GPX3, HIF1A, HIF3A, HMCN2, HMOX1, HOXC9, IHH, IL16, IL1R2, KCNA1, KCNK10, LCP1, MAB21L1, MAPK4, MCL1, MEIS1, MMRN1, MPZL2, MSR1, MYH2, NABP1, NELL2, NFKBIZ, NGFR, NR2F1, NTS, NWD2, OLFM4, PAPPA2, PCSK1, PCSK6, PDE4D, PFKFB3, PHLDA1, PI3, PIK3C2G, PKP2, PLEK, PNCK, POU3F3, PPL, PRKAR2B, PTHLH, RNASE2, RPS26, RSPO1, RUNX1, S100A9, S1PR3, SAA1, SAMD4A, SCG5, SERPINA3, SFRP4, SHC3, SIGLEC14, SLA, SLC30A8, SLC39A14, SLC6A15, SLC7A5, SUSD5, TBX1, TBX3, TBXT, TLR2, TMEM176A, TNS4, TPO, VCAN, VNN2, WNT5B, XIRP1, ZIC1, ZIC2, ZMYND8
